Gene lists read by software from the paper's tables and supplementary files (Rummagene). Names were converted to human gene symbols, whatever the organism studied; row order is not kept.

Genes (269): SLCO4A1, HSPB1, NEDD9, SMARCA1, OLR1, ACTG2, NPTX1, TLR2, PALM3, ITGB1BP2, LRRC17, NMB, MERTK, ADGRE5, AVPR1A, KCNE4, MAOA, EOMES, GFRA2, LMCD1, LEP, MAP2K6, AFDN, ADAM11, GADD45B, INHBB, PLET1, TENT5B, TTC39C, FLI1, CSRP1, TSPAN33, WT1, SEC16B, TMEM63C, TNFAIP8, LIPG, ATF3, MYLK, TUBA4A, MCAM, N4BP2L1, PRKCB, DYSF, SH3TC1, NR4A2, ESM1, FAM180A, IL20RB, ENTPD3, FAM81A, PLB1, IGFBP2, PDZRN4, SLC24A3, PROSER2, ADGRD1, SEL1L3, ZNF81, SLC40A1, CALHM5, OMD, DHTKD1, EGR1, EPHB3, TCN2, SULF2, CCN5, RNF152, KCNH1, AADAT, CHST15, VEGFD, AKAP12, CCN2, OLIG2, CCDC141, CRISPLD2, NECTIN4, TUBB2A, ZNF575, SLC6A17, LGR6, PCDH17, GCKR, SGSM1, COL8A1, TPM2, TSPAN18, ADAMTS1, MAP7D2, DIO3, TSC22D3, NXPH3, ZBED2, ABI3BP, FOSL1, KIF26B, CCN4, ASTN1, FRMD4B, CLDN1, TM4SF1, LAMB4, GAS1, CDCA3, PNCK, NR1D1, PIK3IP1, ELAPOR1, SLC2A12, MGST1, CILP2, NOTCH3, ASIC2, IL11RA, FBLIM1, MTUS1, WFDC1, DMD, LMOD1, EGR2, SVIL, SLC26A7, SVEP1, CHL1, SCN2B, KCNJ2, LAMA3, GASK1B, LPXN, MYBPC2, GABRA3, CDO1, GADD45G, ITGA8, RASGRP2, ADA, DMPK, COL4A1, DPT, COL4A2, ERN1, IKZF2, GAREM2, LRRN4CL, ABLIM1, ALPK3, JUN, ZWINT, CALHM2, SYNPO2, SYT4, FAM181B, PKLR, DACH1, GCNT7, RERG, PDE3B, SLC6A15, TMT1A, FBN2, SPSB1, HRCT1, HMGB2, ESR1, IL33R, EFEMP1, DHDH, VAV3, ITGA1, COL12A1, PLPPR5, TFPI2, DHRS2, VIT, COL5A3, TMEFF2, ADAMTS12, MYOM1, AIG1, ANKRD6, TMEM119, ADAMTS5, FKBP5, CRACDL, CNN1, TRIL, WFIKKN2, TAC1, MYO7B, ARL4A, RASSF2, FGF19, TRAF5, ANKRD44, ABCA12, CMKLR1, KCNMB1, ELN, IRAG1, PLXNC1, NEXN, PDE5A, MAST4, MYH10, MAP1A, PDGFRL, CMTM3, COL11A1, LRRC32, CSDC2, MEGF6, PDLIM3, RFTN2, CCDC80, IL33, CBFA2T3, EPHB2, MICAL2, GNAI1, ACKR4, CADM3, STIL, PDGFD, TFAP2A, KCNJ5, ZBTB16, DSG2, TPM1, MYO16, EFHD1, TMEM255A, HSPA2, TAGLN, ATL1, SERPINE1, SRGN, PIGW, INPP4B, JAZF1, RBP4, TGM2, IL15RA, ARHGEF25, PRUNE2, FHOD3, SORCS2, LRP3, PCDH1, SORBS2, PPL, RACGAP1, CPT2, ZFP90, ZNF185, CPXM2, SLC16A3, PTPN3, FAM184B, MCTP2, RAPGEF4, CRABP2, ACTN1, GPRC5A, LBH, INSIG1, KCNF1, IL16
Column: mmc2.xlsx-Supplementary_Table_S2-Unnamed_1

Genes (120): MCAM, CHL1, NIPAL1, SLC25A48, WFDC1, CUX2, TOP2A, OGN, HMX3, VIT, TCIM, UBE2C, COL5A3, IL11, KRTCAP3, PDZRN4, BUB1, CRISPLD2, HMGA1, CCKBR, TFAP2A, PKIB, ADAMTS17, GLRX, PLK1, EGFLAM, HSD11B1, SPP2, NR4A2, VCAM1, TIMP4, MKI67, MAOA, EYA4, CCNB3, PARPBP, NCAPG, LAMB4, MYO5C, SPOCK1, NUF2, DIO3, RACGAP1, ASPM, FOSB, KIF26B, IGFBP3, PTPRB, KIF11, DEPDC1, SGO1, SOCS2, KIF15, PRC1, FKBP5, HAS1, TACC3, NPTX1, PRUNE2, BRCA2, CALHM6, TFAP2C, PLK4, RNF144B, DSN1, AURKB, CCNF, KNL1, NEK2, KIFC1, CLDN1, ALOX15B, SPC25, TPX2, VEGFD, NMB, ITGBL1, KIF23, S1PR3, CENPA, CDCA8, ESCO2, TK1, ITGA8, CNRIP1, KIF20A, PLXNA4, CPLX2, TSC22D3, MTUS1, ZNF584, ELN, KIF14, TAC1, CEP55, SMC2, DLGAP5, TMEFF2, SLC2A12, BUB1B, SPAG5, SHCBP1, SEMA7A, MCOLN3, SYT4, CALHM5, NOS2, ANLN, ECT2, ADAMTS5, DIAPH3, CHST8, PIMREG, OSBPL3, SPSB4, ZBTB16, SHF, SLC6A4, MYBL2, STIL
Column: mmc2.xlsx-Supplementary_Table_S6-Unnamed_1

Genes (318): MICAL2, FICD, UCHL5, ARHGEF28, ZC4H2, EIF5B, SEL1L, FOSB, EPHX2, ANKH, TMED5, BORA, GGT7, SYBU, MPHOSPH8, EIF5, SULF1, SGK1, DUOX1, GNAI2, SMARCE1, NKX3-2, CSF3R, SLC17A7, ANK2, RHOV, MANSC1, FAAH, ZFAND3, FNDC7, P4HTM, SECISBP2, GCM1, GAS7, TLR7, ZNF512, GSG1, TOE1, KRTCAP3, LRPAP1, RFFL, PPP1R3C, DLG4, NOTCH3, TANC2, SNAI2, ATE1, USO1, PACSIN3, WWOX, RASSF4, SPC24, PHF11, NMB, SLC22A15, ERMP1, RYBP, NETO2, DOK2, INHBB, LRRC20, LHFPL2, SCARA5, PLEKHG5, KCNE4, TBXA2R, MYH7B, ZDHHC21, HEATR6, PKN3, GPCPD1, KIF3C, HOXA3, FAM171B, NAV1, AP3B1, APOLD1, UBAP1, SNN, CABP7, CCDC69, CAPRIN2, TPBG, AGPAT2, MBNL1, EIF4EBP1, ST3GAL1, LASP1, GALNT16, RAP2A, ARMCX2, CRISPLD2, DHH, SHMT2, NR1H2, PANX2, GPRASP2, SCAPER, DDOST, SLC7A3, SPTY2D1, KBTBD7, EGFL7, CCDC80, MUC20, RPN1, ZNF473, SLC67A2, MMS22L, TSPYL2, MIER1, PPP1R16B, ACVR1B, IMPA2, CYGB, GUCY1A2, VHL, SRF, STAT6, TENM2, PSMD8, FAM199X, MUTYH, APOB, SEPTIN6, SSTR2, GPR85, ROCK2, PLEKHO1, FREM2, SLC9A7, HMX3, FAM174A, DLL1, SOX1, RASGRP2, UBASH3B, ABRACL, SRP68, SIPA1L1, PRRT4, GPI, ASAP2, NEMP2, BMP2, SLC9A9, SNX33, FOXP4, OPTN, CBFA2T3, ZDHHC9, LRIG3, RASSF9, BORCS5, GSE1, FSD1L, CTSH, TIMELESS, AFDN, LYN, PREB, ELAC2, SCNN1B, H2AX, NES, SLC25A47, MGARP, TMEM41B, ABCC1, PGM3, KCTD9, CHCHD10, SLC35F2, CFD, NCALD, SHROOM2, TCIM, EXOSC4, ANKRD55, CDR2L, STK17A, SATB2, PSMB6, RNF34, ERF, NIPAL2, PRKCH, TMC5, ADA, NRIP1, CACNA1A, BRPF3, PLEKHG1, SPHK1, BOC, ATP1A3, SLC2A13, ARID5A, ZPR1, NECTIN4, EZR, GUCY1B1, HLCS, ARHGAP35, TMEM51, ACOT7, PDGFRL, ALOX15B, TCF15, PPP1R14A, PARD6G, KITLG, EIF2S1, TRIP10, KCND1, SLC16A10, RBM38, SLC6A6, RAD21L1, CELSR1, AASDHPPT, APBB1IP, HOXC4, TNFAIP1, GEM, SLC30A3, BCL9L, HEY1, RALGPS2, NIBAN2, RRAS2, TNFRSF8, TATDN3, MERTK, PPP4R4, RASSF8, PRDX4, GOSR1, EFR3A, CHAD, NOX5, WSB1, FMNL3, MAG, TSTD2, TBC1D1, TMEM121B, RBMS2, CARHSP1, PRPH, ZNRD2, STAC, KCNB1, LRP8, BHLHE41, XPNPEP3, LMNB2, GALE, PLAGL1, RPN2, SEMA4F, SLC35F1, UTP11, PRDM5, MGAT2, GPR84, ACP3, SEMA3F, NDEL1, CCDC137, PRKCD, OSGIN2, NCKAP1L, MAOA, RBMS3, TMEM70, ANO5, SPATS2L, SMG7, SYNPO, PLEKHA5, FOXO4, POU2F2, TAOK3, LGI4, BCL7B, SMARCAL1, ISYNA1, TRABD, IL13RA2, ITPR3, POLR2M, GAPDH, MCAM, STOX2, CACHD1, KERA, NDNF, MORF4L2, TBC1D32, ADAMTSL2, TTYH2, CNTLN, MGAT5, ODF2L, YPEL3, SMTN, CPLX2, SERPINE1, TAB2, VAMP1, PMM2, XPO6, ATG101, CCDC68, SYN1, NXPH3, RASGRP3
Column: mmc2.xlsx-Supplementary_Table_S7-Unnamed_1

Genes (333): NR2C1, POLH, PROKR2, SWSAP1, RAB11FIP4, FAM78A, HOXA11, CDCA3, PRPSAP2, HMGB2, GIPC2, NEK2, RIDA, PYGO1, TICRR, ERN1, SPAG5, ERP44, GBX2, MORC2, RAB3A, NSD2, MDFI, ENOSF1, SCART1, TLK2, POMK, VWA5A, GSTM3, CDCA5, SULT4A1, NUF2, PLK1, CRKL, MAST1, SHCBP1, CDK1, EXT1, RNF169, ADGRL4, SNX25, CREBL2, F5, BTN1A1, ATP6AP2, TAF4B, STOML1, RALB, DCUN1D5, USP54, CSGALNACT2, VMO1, GLT6D1, AADAT, PPP2R5B, RASSF1, RMI1, PAK2, ST6GALNAC2, DTWD1, FAM219A, LIFR, MAML2, CMTM8, CDKN2AIP, DCST2, TOP2A, TMEM59, AMACR, SEL1L3, ZC3H6, UCK2, DDX41, ANKRD12, GAPT, PSEN1, UBAP1L, PGRMC1, PPP1R15A, SLC25A36, RHBDL3, ZFP37, WBP1L, NR1H4, SPOCK1, ANLN, FUS, LRR1, MICAL3, BUB1, INCENP, PARPBP, PCDHAC2, AMMECR1, IFITM10, SGO1, ESCO2, SPCS2, MMP16, SLC44A3, SLC16A8, HECW2, IYD, ACACB, GPR65, ZFAND2A, BSDC1, PTPN5, DNAH17, PFN2, TMBIM6, FOXN2, ALKBH5, ACOT4, INSM2, CP, POFUT2, CEP55, RSBN1, SNCB, TRPC3, CDHR4, FASLG, MICU3, SLCO5A1, TMEM65, RBPJ, CA11, KLHL26, PCGF6, SLC22A13, B4GALT3, DISP3, NFS1, TSPAN6, SACK1C, ADGRG1, GPX3, SETDB2, LAG3, MPP3, SOS1, PPP2R1B, TMPRSS2, KLF10, BCL2L14, YARS2, PROB1, IGF1, SELENOI, TRAF2, NCF1, FANCB, UBE2T, PDC, APOOL, CDC27, SP6, UNC45B, TNFRSF14, TIFA, UMAD1, SOAT1, ATP1B3, PPA1, PIMREG, TLR6, LIG3, VDR, REXO5, YTHDF3, ZNF862, BIRC3, TIMP4, VEGFC, HACD4, DMGDH, EML6, SFMBT1, DCP1A, STK35, SLC35A3, TRAF3, VCPIP1, BAG3, AURKB, CCNA2, CLDN15, ENPEP, NCAPG, KIF2C, PRRX1, MAP3K11, PLK4, MEF2D, ATP1A2, MYBL2, GJC1, CDC45, SMC2, CRLF1, WHRN, MEX3A, CYP1A1, TSPAN2, NUP54, NAF1, SH3PXD2B, EGR2, RNF152, NPAS4, DNER, TMCC3, GRK2, ZNF536, HJURP, EMB, DCN, INTS6, RPP21, ARRDC4, CHAF1B, TTK, ADAT1, DIAPH3, PNPT1, FKBP4, TRIM6, PATJ, HMMR, KDM7A, SLC6A17, CDYL2, ZAP70, TLR1, SRCIN1, CENPN, TKTL1, S1PR3, GRK4, ADRA2A, TASOR2, RANBP10, AURKA, KIF23, HS3ST3A1, PHKG1, ECT2, NCOR1, HYOU1, SMARCA5, AP3B2, CCNB3, GLUL, SLC3A2, CENPA, SPACA6, DHX15, CCNF, CKAP2, DLGAP5, BLZF1, ANGPTL6, TRPV3, FOXM1, CUX1, SUSD1, SRGN, FAM20A, KIF15, GAREM2, KIF18A, KNL1, CDCA2, GPRIN1, GRIK5, TMEM39A, CPOX, PRAF2, PLA2G4B, EPB41, CA14, NR1D1, SLC29A3, MXD1, SLC12A5, KCNJ5, SLC6A9, DAPK1, GCLM, IL7R, PSMB5, ETNK1, DNMBP, ITIH4, CSNK1G1, TDG, SPC25, PRR11, GRHL1, MED13, RUFY4, FOXN4, PI4KB, CCL3, TBC1D16, CPNE4, FRYL, FGF9, ASCC2, DUSP2, ENC1, LPIN2, DNAJC21, SLC10A6, PPFIA2, IQGAP3, SUPT20H, GTSE1, SLC9C1, FYB1, HOXA9, PTGER4, FLVCR1, PPP4R2, CMTR1, PARP6, SLC26A7, ZNF667, KDM3A, MANEA, NINL, KIF20A
Column: mmc2.xlsx-Supplementary_Table_S7-Unnamed_2

Genes (1253): LUM, GPD2, ETHE1, LOXL3, CD22, STARD13, GPR132, MCTP2, RCAN1, NFIL3, INAVA, CEP72, GRB14, ERAP2, MPHOSPH6, PTGES, ACKR3, BBOX1, BMPER, SSX2IP, NUAK2, TRANK1, HR, SH3KBP1, ARID3A, SCG3, RSAD2, C1S, SAMD4B, PAX8, ARHGEF19, ZNF672, CD72, PHYHIP, FGF21, SEMA4B, NCAPH, SPOPL, VPS37A, PTPN12, ZC3H12C, VCAM1, FAM111B, PFKFB4, CA9, PDIA5, HCN1, MX2, APOL5, CLCF1, AHI1, ASB11, RHBDF2, IQCN, ELL, NEURL3, CSRNP1, SLC10A7, ANKRD6, NFKBID, DENND3, PLPP3, RFX5, GALNT6, MGAT3, PCSK6, KCNA6, TLNRD1, CUEDC1, SINHCAF, FGF23, SAP18, NAB1, PMAIP1, ATF3, RRM2, DHRS11, PPIB, KTN1, TREML2, CNTNAP5, FAM43A, RPS6KA5, TUBD1, ZSWIM4, EYA1, UNC5A, SNPH, TROAP, LMO4, ATAD2, HIVEP2, S1PR1, LRP11, SART3, RNF181, SLC46A2, ARHGAP24, ALKAL1, HSPB1, F2R, FFAR2, OVOL1, DDX59, MANF, PRR16, ADAMTS14, FOXC2, FRRS1, HS3ST1, ISG15, MYC, ENPP1, HYAL1, IL6, CXCR4, LCN2, PTGER2, TNNT2, PDE4D, LETM2, BST1, CHRNA3, PARP8, B2M, TNFSF18, ENPP4, GLRX, MTF1, MME, TMEM140, SLC35G2, PALS1, ERO1A, CPEB4, DLX5, ZDHHC18, OAS2, JAK2, P4HA2, TNFSF11, IGF2BP2, LIN7A, EAF1, TNIP3, MARCKSL1, RIPK2, ERBB3, CPEB2, MTSS1, SPP2, PTGIS, ZNF703, ZNF654, UBA7, AIF1L, ZNF280C, KCNJ15, FAM131C, RNF114, LRRK2, DNAH10, PTK2B, COL4A3, BACE2, COL6A5, IL34, NLRC5, NR4A1, IFIT3, RBM11, TFAP2C, PDE4B, SAT1, SFMBT2, HES6, IGF2, PARP12, ELF4, CSF1R, CXCL12, HLA-DRB1, WDR75, HMGCR, TNFSF15, BTG1, RPS6KA1, SLC16A1, CPD, PGS1, CCNB2, CDH3, SAA1, GPRASP3, KRT80, SLAMF9, NR1H3, MDFIC, DOCK5, BMAL1, DESI1, PTPRN, PRDM1, TMEM63B, GFRA1, PP2D1, SNAP29, KCNC4, PALLD, MS4A14, FAM181B, TTC7A, MKI67, RAB20, ARSB, JUND, ISG20, FOCAD, MEOX1, CD74, SLC4A10, PANX1, TMEM263, HPN, DGAT2, MMP1, CDC14A, PITPNC1, TMEM100, PSME2, RRBP1, TAGAP, NFIB, ATXN7, NOVA1, SGSM1, TRAPPC6B, ETS2, BGN, TRIM8, FBP1, GCNT1, WDR37, PLIN2, GFRA4, FLT3LG, ZNF445, PLGRKT, COXFA4L3, RAB27B, ZNF467, PPP1R3F, ISOC1, CSF1, PKNOX2, MLLT3, MAP3K5, CDC20, CREM, HOXB2, EPHA2, GNG2, LMAN1, TTC39B, CUL3, ABCG1, TSPAN15, BATF3, SLC16A3, MGST1, THSD7A, WNT2, PLAU, RGS1, AP3M2, NFKBIB, ANOS1, UBE2C, GBP6, CKS2, KCTD5, BATF2, JUNB, RSPO3, TNFAIP2, SHF, GSAP, SH3BGRL2, RASD1, TGFB2, STAT1, RAB5A, NFKB2, GNG11, IRF1, STAC2, CHI3L1, BLOC1S6, F11R, CBLN3, GRAP2, GRPEL2, MORC3, KIFC3, TRIM22, CA2, KIF5C, RFXAP, PNRC1, IL12A, SRP54, TRPS1, FGF2, DHX58, CPM, MYO10, SLAMF8, PADI2, DSG2, TNFAIP3, CD274, SYNE2, DNAH1, PNMA2, SBNO2, CLCC1, PEA15, IRAK3, CYP1B1, LYVE1, ARL5B, CCL5, COBL, PELI1, FANCD2, ZNF248, HSD11B1, EVA1A, GDF15, SLCO4A1, LONRF3, RNF44, OCLN, FAM234B, COL8A2, WLS, TGM2, ST6GAL1, TBC1D22B, CAPN11, DIO2, CLSTN3, RASSF5, UBA1, TRIM69, NSUN5, GABRA3, NFKBIZ, SERPING1, ZDHHC14, ZFHX3, MMP2, KIF11, AHRR, PALM2AKAP2, ACSS3, TNFRSF6B, FLT1, THBD, ZNF462, ADAR, NCOA7, BRCA2, TRAFD1, UBE2U, HAPLN1, CCL8, RAB3D, COL9A2, BHLHE40, DNHD1, E2F7, PDE7B, GATA2, MLLT11, RORA, ATP1A1, COCH, CA12, TTPA, GPRC5B, CH25H, RPUSD3, RFTN1, PSMB9, TMEM26, EGFR, IFIH1, ETV7, BMP7, PCLO, YPEL4, ELOVL1, SAMD8, CHST8, SH2B3, ORC4, VEGFD, MMD, NGF, RAB4B, FGF11, CDS1, LIMA1, ERAP1, RASSF7, LIF, SLC45A1, MAP3K3, SLC39A14, BACH2, ELF3, TMEM106A, BACH1, CABCOCO1, ITPKC, CDC25B, ENTPD7, SELE, TFRC, CFLAR, CAMK1D, NPC1, DCLK3, ATP8B4, CDH17, PKP2, FGF7, PFKL, BTG3, PNP, TPST2, NTN1, C2CD2L, CCNT1, CYP27A1, REL, STK38L, HYCC1, SGPL1, ITGB7, RBL1, SAMD9L, CEP295, FGF13, CGAS, INPP5J, ZBTB40, BCL10, LPCAT2, DLX1, MAP3K8, RNASEL, SOX9, RNF149, HERC6, LPAR1, NUP153, GDF6, SMIM3, GBP5, KLF11, CDC6, PTHLH, SLC10A1, DUSP4, SEMA4C, CPA6, SLC39A8, GCH1, FIBCD1, ZNFX1, OSR2, LRP12, TMEM45A, OXER1, FAM13A, TMEFF2, NMUR2, EIF4E3, THAP5, FOSL2, P2RX2, ZIC2, EIF2AK2, FOXF1, SHLD1, MMP3, RASD2, RASL10B, SPCS3, ADRA1A, RASSF6, PCBP3, COL27A1, MX1, ATP8A2, LGALS9, ZNF618, RTN3, HOOK3, PARP14, LIPG, STC2, ZNF423, CA13, LLGL2, NOD2, CLIC6, PSMB8, GNPNAT1, ADAMTS4, NWD1, PLAUR, MST1R, CLDN12, CSRP2, XDH, RIGI, FOXL1, PROCR, SPIRE1, SLC11A2, FAM110A, PIWIL2, AMIGO2, TAPBP, LCA5, MYCL, DENND2A, PRC1, SHB, TNC, PGP, SLC17A8, RARB, EHD4, TNIK, CYP26B1, TAP1, ESPL1, ALPK3, SLC24A5, KALRN, RELA, LRCH1, TRAF3IP2, COTL1, SHH, IFI6, SHANK1, ZNF134, PIWIL4, SUCO, SLC6A1, PCYT1B, HAS1, SUSD6, ATP1B4, SCD5, ESRP1, PI3, SLC25A48, SLC5A8, RND1, GPM6B, TNFSF10, TNIP1, IL15, GCNT4, LPCAT3, CCND3, RAPH1, TMEM54, N4BP3, SLC2A6, TEX28, NKX3-1, PAQR8, DNAJC1, GYS1, HSPA12B, P3H2, SIPA1, PLEK2, TUSC3, ADGRG2, TMED8, GPAM, RGS16, SURF4, FBXO9, OGFRL1, ZBTB7B, BAZ2A, IL15RA, WDR54, HHEX, RELB, BCAR1, IL4I1, MAPK13, RNF128, CRELD2, MSN, NMI, GRIA3, LEPROTL1, RBAK, CDC42EP4, BLNK, KCNMA1, IRF9, KIF12, RNF138, ABRAXAS2, GPR83, GPBP1, CYP27B1, KIF14, MED12, DUSP7, SEMA7A, BAZ1A, PLAAT4, PLA2G3, KCNJ9, NINJ1, TIAM2, UGP2, STEAP4, CCL20, GSDMD, SLC12A7, TEAD4, PLA2G4A, CNN3, NOG, IGSF8, RASL12, NRIP3, ATP1A4, CERS6, MAFF, FXYD6, KCNA1, RAB38, TMEM145, COXFA4L2, HRH1, KCNH1, FAIM2, AMPD3, ASB9, PFKFB3, THBS1, RPAP1, C3, HELZ2, ADGRV1, PTPRS, HSPA14, HSP90B1, IFI44, RETSAT, APOBR, STEAP2, FAM149A, GNAI1, PAPLN, CXCL10, PARP15, FAM117B, PIM1, NPPC, ALDOC, NIFK, USF1, PLEKHA2, LRRC8A, BUB1B, ANKRD37, LRIG1, ANO4, HOOK1, ZMYND15, SIGLEC1, MGAT4A, CEBPB, IVNS1ABP, DIAPH2, CCKBR, POLA2, SNAI1, CYLD, ABCB1, TNFSF13B, GRK5, CDCA8, PLOD1, CDC42SE1, ARFGEF3, PLAG1, PRELID3B, ZNF395, DYNC1I1, SLC2A3, DKK3, ABHD1, CTPS2, MEDAG, TOPAZ1, SLC2A1, STX11, ADM, PLCB1, IDO1, SLC25A25, SERPINE2, STK3, LVRN, UPB1, PCSK1, LYSMD2, SKIL, PTGS2, DIO3, HIF1A, MAP2K3, CASP7, ABCA1, IL18BP, CCL7, CLDN7, PAK4, DUSP16, PTPDC1, LAMB3, ELL2, KRT26, SIK3, AVIL, CTNNAL1, MCOLN3, NECTIN2, TXLNG, TMEM150C, MAFK, MLNR, PTGFR, FAS, ATP1B1, GABRE, NUCB2, AGPAT4, CAV2, MFSD2A, ETS1, TMEM255A, APLP1, RNF213, CKAP2L, TENT5A, CASK, CASP8, MYO5C, CLEC4E, TIPARP, NFKBIA, CDR2, CSPG5, CKAP4, GRPEL1, GGH, GNE, ENTPD6, RFX6, ZC3HAV1, POLR3B, KRT27, AKAP6, GORAB, CMIP, GSDME, BMAL2, ZNF41, TNFAIP8, SEMA5B, OSMR, TESK2, CIITA, FKBP11, SIK2, RARRES1, HSPB2, PLOD3, SLC36A4, FAH, FRMPD3, ARSI, BMP2K, IL17RA, ZNF169, SPRY1, ICAM1, TRIM36, PSME1, PML, ENTPD3, MOV10, STARD3NL, SPINT1, PSD4, SLCO2A1, LGI3, EDNRA, RELT, TFAP2A, FOXK1, IFI44L, ZNF365, TTI2, RTP4, RUNX3, GPRC5D, GBE1, JAKMIP2, ADORA2A, PDXK, TMOD3, MTHFD2L, IGFBP5, KIF27, TKT, TEX14, FGFR1, IGFBP3, SLC1A3, LAMC2, HIPK2, CD40, MXI1, DEPDC1B, TSPAN9, CALHM6, SEC61B, SRPX2, TAX1BP1, ABL2, CXCL8, ALAS1, LZTS3, FAM241B, CBX4, PCDH1, MOGS, TWIST2, ITPRIPL1, SLC35A1, VSTM5, NOD1, EMSY, LGR6, NIN, BRD7, OAS3, DCTN4, RIMKLA, TPX2, ANKRD50, DENND4A, APOL6, CD38, CDK17, GNG4, LAMA4, PTP4A1, IL10RA, CDH23, TRAF1, IL1A, P2RX7, GJA1, MFAP5, DDX60, TCF23, KDM6B, NDRG1, UBQLN1, USP32, HAPLN4, ZNF185, SACK1G, GPRC5A, HGF, GARIN1A, MXRA5, LAP3, ACLY, GPR146, IRF8, MAP2, RHOU, EPDR1, MASP1, AGMO, RNF144B, PTCH2, EPAS1, RNF24, GABRA1, GDNF, GPR68, ACSF2, NAMPT, NTSR1, STRA6, IFI35, IFNLR1, RND3, RAB32, MSX1, EREG, RNF19B, UBE2L6, PAMR1, DDIT4, IL6ST, AZIN2, GALNT3, TICAM1, CSNK1E, BCL3, ZNF710, TMEM150B, LDLR, UBE2S, TMOD1, SIGLEC15, PKIB, TAPBPL, FAM3C, ZC3H12A, FMN1, DUSP5, SOAT2, SUGCT, COMP, HHIPL1, FBXL19, VSIR, NTM, CXCL16, UBXN7, C1QB, SV2C, HECW1, CDK20, LGALS3BP, IL11, PDZRN3, SPRED3, WNT5A, DEFB1, CD82, PDE8A, SLC37A2, HAS2, KCNK5, CYP4V2, MBIP, DCLK1, QPCT, NIPAL1, DUSP22, RIPOR3, PAK3, TIMP1, SLC15A3, TBC1D9, TRIB1, HRH2, TOP1, PVR, GLIS3, PDPN, CTSS, NR4A2, ZNF132, BNIP3, PGF, NR2F2, IL4R, TOX4, ABHD18, LRRC59, BCL2L1, DNASE2, TSKU, TMPRSS7, TAGLN3, PTPRE, NLGN2, MASTL, TNFRSF1B, ITGB3, MOCOS, LRRC31, LRFN3, BCL6, EGLN3, NUB1, UTP20, SMAP2, PLXNA3, TSPAN8, NEFH, LPAR6, RAP2B, PPP1R8, NOS2, IFIT2, TRIM21, TMEM74B, CHST1, BDKRB2, SYVN1, SDC4, NTRK1, PGPEP1, TRNAU1AP, ARRDC5, ARHGAP28, DMXL2, GFPT2, NFKB1, TMEM132A, TVP23A, BMPR1B, FGF16, SPIDR, ABL1, TMEM156, IGSF10, FURIN, PREX1, UNC80, SH3BP2, RACGAP1, ITGB8, MROH8, SENP1, ENPP5, TRIM14, TBX3, AIFM2, GM2A, TGFBR1, CYRIA, LTBP1, CEP76, TREM1, SLC16A7, CASP10, DNAJB9, SFRP4, MADD, CD200, PLEK, ZKSCAN7, CREB5, SLC35E1, NSDHL, IL23A, SLC43A2, TDRD7, ETV4, DAPP1, SMTNL2, SNRPA1, EMILIN1, RBP4, RHBDL2, SLC14A2, IDH2, ABHD3, VWA1, OAS1, ANO2, SOX13, C1RL, CSF3, ZCCHC2, ERO1B, RECQL, SAMHD1, MAMLD1, SLC8B1, NXPH4, KCNK6, PRSS53, ZNF341, AK2, MYEF2, PAX1, IL37, RAI14, LRRC8E, PIK3CA, POLR3D, FOSL1, EVA1C, IKBKE, MYD88, CDIP1, GALNT10, TPI1, HEPHL1, TFPI2, GSTT4, VEGFA, ATP2C1, BARX1, CTDP1, RUNX1, EXO1, ARAP2, CTRL, EBF3, CELF5, CAMTA1, ICAM5, EHBP1, CEP20, PLAGL2, STAT3, ACSL5, ARHGAP20, CALR, CD81, PTGDR, PTPN14, STAM2, PRR5, ID3, CORO2A, P4HA1, SLC12A2, ART3, DLX2, NFE2L1, PGK1, VLDLR, TRIB2, CNOT9, A4GALT, ZBTB11, BRSK1, DGKE, TNFAIP6, SLC5A6, ROBO3, ENO2, TMC6, PIK3CD, CIT, SOD3, ASPHD1, CCL2, PSD, IL1B, PARP9, SEMA6D, HK1, CLDN10, INA, DTX3L, BMP1, TLR2, DRAM1, LRRTM2, HLA-DQB2, NDC80, CCSER1, IFIT1, CASP12, ANGPT1, DEPDC1, TERF2IP, TLR3, FOS, NOCT, DACT1, WARS1, SERPINB2, SLC41A1, NABP1, RAVER2, PLCL2, LFNG, L3MBTL4, SMPDL3A, IFNE, C1R, DUSP1, TYW5, ALDH1A3, ZFP36, UNKL, SAMD14, CAV1, SOX5, SMC4, PGAM1, MRAP2, FBXL20, SLC11A1, NPAS2, OLR1, SOCS1, PDE1B, BDKRB1, PTGIR, TSHZ2, SPRYD7, RARRES2, CEACAM1, ETV6, PHACTR1, PHLDA1, CMYA5, BTLA, DEPTOR, HK2, BST2, RCN3, STC1, SOD2, XAF1, COL4A4, SLC31A1, SOCS3, LXN
Column: mmc2.xlsx-Supplementary_Table_S7-Unnamed_3

Genes (271): TASP1, TRAPPC2L, NOP10, ANKLE1, SLC39A10, EFCAB5, FAAP100, PTPRR, WDR24, SLC6A13, CSTF2T, GRIK4, SCCPDH, HGFAC, COX14, ADORA1, SPATA9, SLC25A42, ETFRF1, SYT12, LRRC8D, TMEM187, WIPF1, PCCB, HGD, NALCN, B4GALT2, TMEM69, SIRT5, PHOSPHO2, GSTA4, ATP5MC1, VPS26A, HYKK, TAFA5, TRIM9, TRMT10A, ZSWIM1, LIMD1, SDCCAG8, TMEM237, FBF1, GIPC1, HCN3, RDH5, CBX2, CLPTM1L, FNDC5, AMIGO1, GPR180, XRCC3, CD99, NADK, CCDC32, LAS1L, PEX11G, HMGN2, KBTBD3, JUN, PRPF6, ATAD5, BMPR1A, ZNF581, COA5, LENEP, PLD2, MRPL3, TM9SF3, ZNF790, GATAD1, SCN8A, SLC49A4, KLHL22, ARHGAP30, LRRC75A, FBXL2, ZNF875, NUP37, TUBA3D, PLTP, UQCRQ, NATD1, TBC1D5, RBM4B, NDUFS8, KCNAB2, CABYR, MTERF2, ANGPTL2, NHSL1, RIT2, ADCK5, CAMKMT, SPNS3, POLR3F, KYAT1, CBX6, CCDC138, CDH24, CENPH, TTLL11, WFDC1, SUOX, GABARAP, TARBP2, MYH15, RXRG, BOLA1, ALKBH7, NDUFS4, TTC23L, TMEM267, MTG2, TMEM183A, CDKN1A, CNDP2, PTGFRN, CBY1, ST18, MED16, BCO1, DELE1, TMEM200B, MISP3, OLIG2, STMN3, SHC4, ZNHIT1, CAPN10, SMIM12, KCNH3, CES2, IMMP1L, ADH4, TMA7, USP13, SLC22A23, EFCAB14, BID, ELAVL2, SKP2, ITGAE, ANO3, FXN, ADAM11, PGLS, ASRGL1, LSM1, SMAGP, DCAF17, DOK5, SMIM26, NAA60, ARAP3, REEP6, RNF150, DHDH, DPH6, S100A2, UPRT, KCND2, DPH2, C11orf97, TMEM25, STK26, TMEM132B, VPS37C, LRRC15, CRACDL, NDOR1, RHBG, ABCA12, NCEH1, MAFB, FANCI, SEMA4D, FAM167A, MOB3B, DAG1, GNG7, ANGPTL7, CCL26, COX5A, KATNIP, B4GAT1, CROCC, SLC38A11, ROR1, STRIP2, PEX16, KCNJ2, COMMD4, CHTF18, LEPROT, VASN, SHPRH, CDAN1, TMEM143, OSTM1, NOL6, SCN2A, SUV39H1, LGI1, RNF125, FKBP1B, SYTL1, SLC39A3, MOSPD2, GPX1, THAP8, ZNF571, PSMC5, POLR2F, ACSBG2, MAP3K12, CLHC1, EXOG, PPM1K, SORBS3, KLHL20, PLXNC1, BAIAP2L1, RNF151, CYB5D2, NDUFB6, THAP12, RGS9BP, PEX26, APC2, IL2RG, CEMIP, SCOC, ABCB8, RECQL5, CYB5R2, GNPDA1, HAP1, TIGD5, PXMP2, GATA5, SLC66A1, IRS1, HPF1, GTF2H5, SAC3D1, IZUMO4, TRIM59, NFYB, MAP7D2, NT5DC2, MYCBP2, HOXA7, NDN, NUDCD2, TXNIP, EFNA1, PRKACB, OLFML3, GRSF1, TRIAP1, TEC, ADD1, BCL2, COQ7, CD320, CYP2R1, MRGPRF, TMEM60, TRPM8, ATG4A, GALNT17
Column: mmc2.xlsx-Supplementary_Table_S8-Unnamed_1

Genes (364): CTNND2, DNAI4, PRPS2, SLC20A2, BEND7, HADH, MBP, ZNF503, ADCK1, BPGM, HDAC8, TMSB10, BCAT2, TSC2, PGAP4, GPR176, LAYN, SH3BGRL3, CXXC5, RETREG1, BEX5, LAMTOR1, LEP, TSNARE1, IGBP1, ARRDC1, MDGA1, LDLRAD2, ZNF277, GNAL, ZBTB45, MARVELD1, SLC25A30, GDF11, FRMPD1, AHCYL2, PYGB, SAYSD1, ZFPM2, PHKA2, EXTL2, MT-CO2, ZBTB12, NAP1L3, ADAMTS1, ARL4C, PYURF, UBA52, TPCN1, ZNF10, CRYAB, ACSF3, DHRS2, CHD3, ESYT1, ANTXR2, CARS2, EFHC1, NSMCE1, METTL24, GAS1, HOXD8, REC8, ARMC9, IL33, CCDC8, COL24A1, VAT1, IGFBP2, TEX9, IFT57, SLC18B1, HDAC9, CAPN2, SNED1, USP43, AMOTL2, MLF1, SYNPO2L, LRRN2, AKAP12, ATP8A1, TSPOAP1, RELL1, GYPC, ZNG1B, ZFP90, SERTM1, NDST3, ARMC6, MT-ATP8, ZFP2, ACTL7A, HSD17B7, MAPK8IP2, ITPK1, INSIG1, RPS26, KCTD19, PROSER2, RNPEPL1, RNF135, RWDD3, JADE1, F2RL2, FIS1, UNC5D, TBCC, TTC28, RPS4X, SCRN2, PRPSAP1, APBA1, PEPD, DNAH3, IRAG1, SOBP, CPPED1, GADD45B, CLIC5, CFAP126, AVPR1A, IL11RA, CALHM2, PNCK, FER1L5, GREM2, TTC8, EFNA5, RAD51D, HOXC10, TRERF1, FRMD3, PALM3, MAP4K2, PTX3, LGALSL, ASB13, NSUN7, ANKRD1, SHTN1, RFTN2, GREM1, MAMSTR, DRC10, SEC22C, GLT8D2, SIAE, TCHP, EML1, ARL5C, TMPRSS6, CLVS1, ITGA11, IRS2, VWDE, DCLK2, SHROOM1, POLD1, AK1, NCAM1, TUBA4A, PNPLA7, PHPT1, BTNL2, RPS5, FZD8, LAMTOR4, FRMD5, KHDRBS3, EPS8, APEH, PLXNA2, WDR53, ICA1, ATP2A1, MROH1, CCDC39, JAZF1, INPP1, TRABD2B, COQ8A, NXPH2, ASH2L, RHOD, KCNE3, LHX6, MAP2K6, NID1, ITGA1, HYI, PRUNE2, ULK4, ELN, SEC16B, CCDC141, FOXO1, ANTXR1, MIMS2, CPXM2, OSBPL5, SEPTIN3, YPEL1, TTC39C, TBX5, MBNL3, NT5M, ITGB1BP2, ESR1, CFAP263, TSNAXIP1, CAPN1, AKIP1, CLEC3B, DOK6, NHERF1, PIGM, IFT172, FDXR, MAP6D1, KCTD12, RPL27, LRRC8C, SPTAN1, GGA2, ASPSCR1, MSRB3, DNAAF11, FAM107A, PIK3C2B, MINDY4, RANBP3L, NEXN, USP53, CCDC180, RPLP0, SEMA3A, HSD17B6, CFAP119, FRY, CYB561D1, ZFPM1, CPT2, SLC25A3, IGFBP7, MKRN2OS, H2AJ, EPB41L5, KIF7, ASTN1, DRC8, CYTH3, ZDHHC1, VGLL3, NADSYN1, PDE5A, CAVIN4, SYNC, VPS41, SH3TC2, MYO18A, PHF24, ZNF575, SLX9, SFI1, SRMS, CERT1, LSS, MYH1, ZBTB47, RPL37, EBF4, DYNC1I2, GADD45G, DMRT3, LRRC27, FLT3, CGNL1, GNMT, XYLB, EMILIN2, KLHL31, ENTPD8, IPO7, EPHB2, PEX1, SRD5A3, SGCD, UPF3A, HRCT1, DST, SEMA3B, MYBPC2, MTURN, EPHA3, CHRAC1, TRIL, EVA1B, ACOXL, DSTN, TSHZ1, DPP7, TMEM88, PERP, PECR, PPP1R27, APLF, RPS12, APOE, CCDC78, KIF1A, PSEN2, DYNC2H1, STARD8, SPATA21, HENMT1, CCDC57, GPR17, CCDC62, FZD10, TPM2, TP53I3, DMRT2, OPHN1, RPS8, HSD17B14, SNRNP25, EIF3H, IL17RD, PRMT2, TMEM67, FBLIM1, METTL17, CPZ, ALX1, TMEM8B, HEATR4, KLF5, PHETA2, NAT14, SMIM10L1, LCMT1, RHPN2, TTLL7, GMPR, LRRC46, RUFY1, PBXIP1, ENDOD1, ACAP3, DRC9, CHST15, PLCD1, ALDH6A1, NECTIN1, ZRSR2, POP5, FYCO1, RPS6, SNX8, MCUB, TANGO2, LPCAT4, ADAMTS9
Column: mmc2.xlsx-Supplementary_Table_S8-Unnamed_2

Genes (954): CCDC148, FMNL1, HDHD3, FZD3, EIF2A, EPB41L4A, SPNS1, PEMT, PTN, EFCAB11, ADGRD1, RPL7A, APBA2, TMEM240, ABHD11, ZNF853, S100A6, TBC1D7, CHODL, COX4I1, SORCS2, MT-ND2, TIMP3, SLC26A11, ARHGEF17, GMFG, TECR, SORD, FAM117A, ZDHHC16, FMO4, FRAS1, EIF3L, F8, COL13A1, NPHP4, LRP3, FAM185A, COL6A3, FLRT3, LGALS3, ALX4, DPP4, HEXD, ABLIM1, CCL14, PKIA, NPHP1, THAP2, CERS4, FSTL1, XG, TGFB1I1, ME3, COL1A1, KAZALD1, DNM3, AGPAT3, PRSS23, PPA2, MYL9, ACTA2, ANKRD13B, GJB3, B3GNT9, ABCA2, MRPL41, CFAP70, ALPL, SLC30A4, GTF3C4, BMP4, DMPK, ASPN, OXCT1, AHNAK, TARS2, ERG, ACSL6, CUBN, LMCD1, RPL7, EGFL8, ITGAV, DNAI7, PXMP4, TCEANC, NPM3, UNC93B1, BEND6, AHCY, PPP1R9A, FABP3, SCEL, ANKRD16, SORCS1, CUL7, PLCL1, SLC24A3, ABCB4, NBEAL2, WDR35, COMTD1, ZNF704, ADARB1, NEK10, RPS16, KLHL13, DALRD3, ACOT13, TENM3, LAMA3, RBM3, CHST10, PLS3, DFFB, ENTREP1, BCKDHB, ARMH4, ADD3, MEST, FMO3, ALDH3A2, FHL1, DYSF, FLNA, MAGEF1, ACAA2, REEP2, DDIT4L, CRIM1, OGN, SPATA24, ISLR, VASH1, EEF1D, LIPA, THEM4, MYL6B, FARS2, EPM2A, RAPGEF4, MGMT, ISOC2, CORO6, CLEC14A, FBN2, SLC25A23, MEF2A, PHEX, NNMT, ACTG2, XXYLT1, RPL11, NEGR1, SCUBE2, MSH2, HSD17B1, SHMT1, DTX4, RASGEF1B, LRFN4, VIT, SLC25A12, RET, CPXM1, ACCS, RPL10L, FOXRED2, PNPLA4, ST6GAL2, TGFB3, SPECC1, LRRC17, CALR3, SLC25A29, LDHB, OLFML1, RENBP, BMF, CYP27C1, MASP2, TET1, NREP, PCDH9, ERCC1, CADM3, CYB5R5, TMEM126A, CHL1, GAS6, ABHD17A, RAB29, FBXW9, POFUT3, RPL15, PTPN21, MYO16, DNAAF4, LEF1, MYH10, EVL, PRSS22, IDH1, SLC38A7, CALM3, TMEM141, FAM53B, MYO1D, SLC38A6, GPR160, JADE3, COL8A1, SLIT2, ENO3, MPIG6B, DEF6, LAMA2, SEMA3D, EID1, BBOF1, TRIM63, VXN, ROBO2, RAB26, WNT9A, CELF2, BRK1, FAM78B, SUN2, RITA1, CADM1, TBC1D19, PLB1, RIMBP2, SARDH, DUSP18, EGFLAM, LTA4H, CHRDL1, CDO1, RAB30, TMEM86A, ATP9A, PRXL2A, EIF3E, PEG10, RPL13A, ADAMTS17, DECR1, MAPK8IP1, BRI3, SEMA5A, KLHDC8B, CPE, PCDH17, ADAMTS10, FRA10AC1, LEPR, PTS, EHMT2, MMP13, TEX15, LDOC1, ARHGEF10, TSPAN18, ATP13A2, ADGRB2, RPL21, AGBL2, SCPEP1, TFPT, CYB561, NPC2, COA1, SEPHS1, RPS17, RPL12, EIF3A, RNFT2, OMD, COL3A1, P4HA3, SATB1, ABAT, RPS27, BFSP1, CCDC106, STX10, DPY19L3, CERK, ADAMTS5, ARL5A, ACOX3, EVC, SLC25A35, BLOC1S3, ANGPTL1, SH3TC1, PCCA, PDGFA, USE1, SHANK3, B3GALT6, PKMYT1, ARHGDIB, CAVIN1, PEX2, HSDL1, PRX, CDON, MIGA1, HMCN1, ERCC2, CD34, TPMT, ASB15, TPGS1, TBC1D14, ILDR2, CACNA2D2, RPL4, TCTA, PROCA1, GULP1, KLHL8, GABBR2, PGAP1, BTK, BLMH, MED11, PIK3IP1, ENGASE, HAGHL, TEK, SUMF1, SYT9, COL14A1, TXNDC16, KIAA0513, FGGY, PI16, SYNPO2, RHBDL1, ABLIM3, CDH11, WFIKKN2, RPS3, HMGN3, GOT1, SFRP2, VWCE, FAM180A, CCNG1, SORT1, SLC43A3, LMO3, TMEM97, MT-CO3, GRTP1, MAP3K6, CISD3, MYO7B, SEC13, ADHFE1, SSTR1, PRKCZ, ZNF366, MCF2L, CELSR2, S100A13, CCN2, PPL, GCAT, PHYHIPL, DYNLT4, SLC36A1, CPEB3, GSTP1, LSP1, IFT22, AP1S2, CSGALNACT1, SLAIN1, ZFP62, ABI3BP, ABCB6, RPS9, MAN2A2, ZNF428, LMO7, ARL4D, THBS3, BPHL, NDUFA12, LBH, TRIP13, ADH5, BAIAP2, PRKAR2B, S100A4, PTH1R, TCF7L2, MRPL55, CEP126, TSTD1, ELAPOR1, LRRC45, TAF9B, KDM1B, CARMIL1, LIMCH1, WT1, IGSF9, CDH2, LACTB2, NUDT2, PIEZO2, MARCHF2, PPFIBP2, CD83, DHRS9, COL5A1, LURAP1L, GLCE, AFF3, GDPD5, MT-ATP6, ALPK2, BNC1, RPUSD1, IQGAP2, DAPK2, RGS7, PTRHD1, PPM1H, TNS3, COL4A5, UQCC5, SPA17, PPP2R2D, WASHC5, SH3D19, NUDT16L1, GJA9, RBBP9, KCNJ4, OLA1, OSCP1, SRBD1, SLC35D3, BCAR3, GLG1, PLEKHA6, COPRS, PDK3, CNTNAP1, SNTA1, DRC3, TP53INP1, ALAD, NIPSNAP3B, FN3KRP, SNAP91, SLC25A5, FAM13B, FBLN7, COL5A2, CYB5A, COL11A1, CTSD, SLC6A15, ANXA9, TMEM161A, SULF2, SPATA6L, FBXO17, COA6, THNSL1, AMOT, DNLZ, ZBTB2, CUTA, RRAGB, SGIP1, C1QTNF5, BORCS8, SFXN3, CYB5R3, PALM, SLC25A43, NICN1, KBTBD12, FAM8A1, ACKR4, VCL, SLC25A4, RASSF2, RHPN1, ITGBL1, MT-ND4L, TPM1, BMP3, DHTKD1, TAT, NR3C2, CD3G, THSD1, SANBR, MFAP4, SDC2, LDB2, MEF2C, GORASP1, EFEMP1, SNRPG, TREH, ABHD4, RNF32, GINS2, FHOD1, ARB2A, PARP3, PTPN22, C1QTNF2, IARS1, VEGFB, EDARADD, SHKBP1, DDAH2, CX3CL1, RCAN2, NCKAP5, HPS3, APBB3, CRABP2, MRC2, ACTR3B, IGF2R, MANEAL, TNNI3, TCAF1, RPS15, GAP43, PMM1, NUPR2, PRELP, FGF22, MEI4, EDNRB, ABCA9, ADAMTSL1, EMP3, TMEM64, NFIX, KIAA1671, NMRK1, MT-CYB, SERPINF1, TBX18, BTG2, MBOAT1, RPL5, CBR3, KHK, RPL23, TUBB4A, HTR1D, FAT4, MYBL1, KLHL25, VMA22, SGSH, SYT4, AKR1A1, SCN2B, SLC27A1, RPS18, SCAND1, MT-ND1, SLC1A7, ARF5, LYRM1, OSBPL3, TTC21B, CCDC191, BLOC1S4, CAT, NUDT19, SIRT3, MEX3B, ARRB1, TCEA3, MPST, ART4, EXPH5, POPDC1, TMEM160, EIF3F, ABHD15, CCNI, CILP2, FNDC1, VSIG10, CCDC146, NHERF2, AP1S3, PFKFB2, TMEM108, CTNS, IFT27, ARHGEF37, LIMS2, RERG, SUN1, TFB1M, ZNF496, EXO5, DNTTIP1, CMKLR1, DMD, DNAJC30, IFFO1, C1QTNF6, ANK3, RGMA, FGF19, PXDNL, GFRA2, TMEM203, ASIC2, RPS2, SERTAD4, PDGFD, KANK4, OFD1, LIX1L, MFSD11, AMZ2, YWHAH, FBXW2, ETFBKMT, PLAAT5, MEGF6, TMEM74, ADAMTSL5, BMP6, BACE1, SMIM20, MET, ANK1, SF3A1, GPNMB, POGLUT3, FGL2, NKAIN1, COA8, EEF2, RASL11A, NPAS3, CRTAC1, CASP14, NEIL1, ASB8, CAMKK1, YIPF1, UNC13B, PTPRB, GNAZ, HSPBP1, BDH2, LCP1, MTARC2, ACADSB, SLC2A11, FZD4, TRAPPC6A, LTBP4, ADRA1B, PAQR4, CDH13, RPP40, SGCZ, RAB31, SLC33A2, EEF2K, RPL10A, ARVCF, PFDN5, LRRC1, ITPKB, TPT1, FAM53A, IL20RB, NAGLU, TPD52L1, TNXB, RAB3IL1, TCEA2, IL33R, KLF15, CBX1, TSPAN4, MRPL43, CEP131, VGLL2, KCTD17, SVEP1, COL1A2, GRIA1, KDM2B, EIF3D, HSD11B1L, GUK1, CLBA1, CLDN1, DOCK4, PRR33, EIF3K, ADAMTSL4, MT-ND3, FREM1, FAM81A, ABCA8, PTGDS, SOCS2, SLC25A6, OAT, HTRA3, MMP15, DYNLT3, ZBED2, DHRS4, PC, FAM161A, MT-ND6, USP20, CARF, ALDH5A1, IMPDH2, ATP6V0A1, ZFP36L2, TTC21A, MCM7, PASK, ADGRA3, SRD5A1, IKZF2, SAMD11, ZNF524, PDF, BCL2L11, ANXA13, DGUOK, ADPRM, TUB, LGALS1, FMOD, IL18R1, MEI1, MRPS34, ACOT6, SERINC4, TFPI, ACTR1B, MYO5B, TOMM40L, EPHB3, LHFPL6, LOXL4, CAMK2A, SMOC2, PSRC1, ASPA, TM4SF1, TCTN2, CALCRL, GSN, NDUFAF6, PTOV1, TCEAL1, NDUFB9, CTSK, ALOX12, SVIP, ITGA4, DZANK1, MEIOB, ADGRL2, EPB41L4B, PDE1A, OSGIN1, TMEM254, NEURL2, ZNF362, FAP, ZNF106, PODN, TUFM, TCP11L1, POLR1D, ACAT1, HS1BP3, STX3, MT-CO1, NOL3, GJB5, SLIT3, KLHL24, INPP4B, HSPBAP1, BDH1, GAMT, KCNMB1, SLC25A38, ZNF555, CAPN5, EDN1, GYG1, METAP1D, TIGD7, GARNL3, ECHS1, PLXND1, SPSB4, HIRIP3, EFCAB6, OPTC, GCNT7, AMN1, RRAGC, CSPG4, PRKX, CENATAC, FARP1, MT-ND4, GNS, ORAI3, SORBS2, ZDHHC3, PCDHB4, RBBP7, BCAS4, NOXA1, GMDS, PROS1, PDZRN4, GCDH, C7, CTXN1, CPLX1, AMT, NDUFAF8, SENP8, MXRA8, BBS12, HCFC1R1, YPEL2, NUDT14, TIMP2, PRDM11, AKR1E2, LRBA, PREX2, CFAP46, ANXA3, SPIN4, MSTO1, PRKAG2, CD248, KLK4, ENDOV, MAP1A, SCAMP5, CSDC2, CDH6, ACAD10, TTYH3, SLC38A12, GLS, ZDHHC15, PEBP1, ATP10D, EXOSC1, SPINK5, EIF4B, RPL18, NUDT8, CDH10, FDX2, SNX29, MPPED2, PCBD1, WRAP73, ENTREP2, ENOX1, NEIL2, LRP1B, CCDC30, EVI2B, PCNA, TBC1D17, ENSA, MT-ND5, CNRIP1, NTN4, MAN1C1, B4GALNT3, FNDC10, IDNK, UFC1, GALM, RACK1, CUX2, FAM184B, ITGA8, NPTX1, KCNF1, SLC8A1, MGLL, RPL27A, ALDH7A1, SPATA17, ARSK, PICK1, UROS, TMEM117, FUZ, LOXL1, SMARCA1, JAG2, MCM2, KIAA0825, FHOD3, BEX4, PPP1R35, PRSS35, DNAAF1, FGD4, NEK11, CFAP61, TRIM7, STARD5, CA5B, NPNT, WDR81, NPR2, IQCC, FBXO10, SMARCA2, EFHD1, AUNIP, TPRG1L, MRPL4
Column: mmc2.xlsx-Supplementary_Table_S8-Unnamed_3

Paper: PMC13653428
